Source: Rummagene, which extracts columns of genes from supplementary tables. Genes are given as human symbols even where the study used another organism, and not in the table's order.

Genes (699): AAMP, AARSD1, ABCA2, ABCB9, ABHD17A, ABHD8, ACKR1, ACO2, ACSL3, ACTN4, ADAMTS4, ADCY5, ADGRB2, ADISSP, ADORA2A, ADPRH, ADRA2A, AGAP3, AHDC1, AIP, AKR1A1, ALAD, ALAS2, ALDH1L1, ALDH2, ALDOA, ANK2, ANKRD29, AP1S1, AP2S1, AP5S1, APBB1, APLP1, APOE, APPL2, ARGLU1, ARHGAP33, ARHGDIA, ARLN, ARPC1B, ARPC4, ARPP21, ASIC4, ASPHD1, ASPHD2, ATOX1, ATP11B, ATP1A3, ATP1B1, ATP5F1C, ATP5F1D, ATP5F1E, ATP5IF1, ATP5MC3, ATP6V0B, ATP6V1G1, ATP9A, AVPI1, B9D2, BABAM1, BAD, BAG6, BAIAP2, BANF1, BCKDHA, BCL9L, BCR, BEX1, BEX2, BHLHE22, BLOC1S1, BOLA2, BOLA2B, BSG, BTBD17, C12orf57, C18orf32, C19orf53, C1QA, C1QC, C1QTNF4, C1orf159, C2CD2L, C2orf81, CA11, CACNG7, CAD, CADPS2, CALM3, CALR, CALY, CAMK2B, CAMK2G, CAMKV, CBARP, CCDC124, CCDC85B, CCDC85C, CCNL1, CD38, CDC37, CDH19, CDH6, CDK14, CELF4, CELSR1, CEP43, CHCHD10, CHMP1A, CHPF, CHUK, CKB, CLDN5, CLEC18A, CLEC18B, CLEC18C, CLEC2D, CLK1, CLK4, CLPP, CLSTN2, CLU, CMTM5, CNP, COL11A1, CORO6, COX17, COX4I1, COX6A1, COX8A, CPEB1, CREBZF, CRIP2, CROCC, CRTC1, CRYM, CSF1R, CSNK1G2, CST3, CWC22, CX3CL1, CX3CR1, CYSTM1, DCAKD, DCTN1, DCTN3, DCTPP1, DDAH2, DDR1, DDT, DDTL, DDX54, DIPK1B, DIPK2A, DISP2, DLGAP3, DMWD, DNAH6, DNAJC15, DNAJC21, DNER, DNPEP, DOHH, DOK4, DPM3, DPP10, DPYSL2, DRAP1, DRD2, DUSP11, DYNLL1, ECSIT, EDF1, EEF1B2, EEF2, EEIG1, EFCAB14, EFNB1, EFR3A, EGLN2, EGR2, EGR4, EIF3H, EIF4H, ELAVL4, ELOB, EML5, ENHO, ENO1, ENTR1, EPHA5, ERP29, ESR1, ESRRG, ETFB, FAHD2A, FAM110B, FAM163A, FAM20C, FAM227B, FASN, FAU, FBL, FBLL1, FBXL16, FCGR2A, FCGR2B, FCGR2C, FGF12, FIS1, FKBP8, FLYWCH1, FMN1, FMN2, FNDC9, FOS, FRZB, FSCN1, FSTL1, FUOM, GAA, GABRA1, GABRA3, GABRB2, GABRD, GABRQ, GALNT18, GAP43, GDA, GET3, GIT1, GJB6, GLS, GLT8D1, GNB2, GNB5, GNG10, GNG2, GNG7, GNL1, GOT2, GPR37L1, GPR52, GPR6, GPX1, GPX4, GRHPR, GRIA3, GRIN2A, GRM4, GSN, GTF3C1, GUF1, H2AC25, H3-3B, H3-5, HAPLN4, HARS2, HCFC1R1, HDAC5, HDDC3, HDHD3, HINT1, HRAS, HSF2, ICAM5, ID3, IGSF8, IMPACT, INF2, INSYN1, INTS1, INTS6L, IPO13, IQSEC3, IRS4, ISLR2, ITGB1BP1, ITM2C, JOSD2, JPH3, JUNB, KCNA5, KCNAB2, KCNAB3, KCNC2, KCNC3, KCNG4, KCNH3, KCNIP1, KCNJ16, KCNJ3, KCNJ4, KCTD10, KHDC4, KIAA0408, KRTCAP2, LAMB2, LAPTM5, LCN2, LDB3, LGALS8, LIME1, LMF1, LPL, LRFN4, LRP1, LRRC24, LRRC4B, LRRFIP1, LRRN2, LRRTM1, LSM4, LTAP1, LUC7L3, MAG, MAP1S, MAP2K2, MAP3K10, MAP3K11, MAPK3, MAPK8IP1, MBD3, MBP, MCM2, MCM6, MET, METRN, MFGE8, MGAT1, MICU3, MID1IP1, MIMS2, MLF2, MPC1, MRPL11, MRPL20, MRPL28, MRPL53, MRPL54, MRPS18A, MRPS28, MT1X, MTCH1, MTLN, MYO18A, NAA38, NCAPH2, NCOA5, NCOR2, NDN, NDST3, NDUFA11, NDUFA13, NDUFA2, NDUFA6, NDUFA7, NDUFA8, NDUFB10, NDUFB11, NDUFB5, NDUFB6, NDUFB7, NDUFB8, NDUFB9, NDUFC1, NDUFC2, NDUFC2-KCTD14, NDUFS6, NDUFS7, NDUFS8, NDUFV1, NECAB2, NEFH, NEK1, NEMF, NEURL1, NGEF, NHP2, NISCH, NKTR, NME2, NME3, NMT2, NOL6, NOMO1, NOMO2, NOMO3, NOP53, NOS1AP, NOTCH1, NPDC1, NPY1R, NR2F1, NR2F2, NR4A3, NRBP2, NRXN1, NSG2, NTRK1, OGT, OSBPL6, OST4, OTUB1, P4HB, P4HTM, PALM, PAN3, PARK7, PAXBP1, PC, PCDHGC3, PCSK1N, PDCD4, PDE1B, PDLIM2, PDYN, PENK, PER3, PEX6, PFDN5, PGD, PHF2, PHF20L1, PHYHIP, PIGY, PIK3R1, PIN1, PITPNB, PITPNM1, PITPNM2, PJA1, PKIG, PKM, PLCXD2, PLEC, PLK5, PLTP, PLXNB2, PNISR, PNOC, POLD2, POLR2E, POR, POU3F1, PPDPF, PPFIA2, PPIB, PPIP5K2, PPM1E, PPME1, PPP1CA, PPP1R16A, PPP1R1B, PPP1R37, PPP1R9B, PPP3CC, PRDM8, PRDX2, PRDX5, PRKAB2, PRKCZ, PRPF39, PRR7, PRRC2A, PRXL2B, PSD, PSMA7, PSMB1, PSMB6, PSMD9, PSME4, PSPH, PTGES3L-AARSD1, PTPA, PTPN3, PTPN5, PTPRK, PVALB, QRFPR, RAB1B, RAB5C, RABAC1, RABL2A, RABL2B, RACK1, RAMP1, RAP1GAP, RASGRF2, RASL10B, RBM14, RBM15B, RBM25, RBM39, RCC2, RESP18, REX1BD, RGS14, RGS4, RHOG, RNASEK, RND2, ROMO1, RPL13A, RPL18A, RPL37, RPL8, RPLP2, RPRML, RPS10, RPS15, RPS19, RPS2, RPS21, RPS26, RPS3, RPS5, RPS8, RPS9, RSRP1, RTL6, RTL8A, RTL8B, RTL8C, RTN2, RUNDC3A, RXRG, S100B, SAMM50, SBF1, SCAF1, SCAMP4, SCAND1, SCAP, SCN1A, SDHB, SELENOM, SELENOW, SELPLG, SEMA3F, SERPINA9, SERPINI1, SEZ6L, SF3B1, SF3B5, SFRP1, SGPP2, SGTA, SH3GL2, SIPA1L3, SLC12A9, SLC17A6, SLC25A19, SLC25A27, SLC25A37, SLC25A46, SLC2A1, SLC30A10, SLC32A1, SLC35H1, SLC38A10, SLC39A7, SLC4A3, SLC60A1, SLC6A7, SLC8A1, SLF2, SLIT2, SMARCD1, SMDT1, SMIM12, SMPD1, SNAP25, SNRK, SNRPA, SNRPB, SOD1, SPHK2, SPHKAP, SPNS1, SPTB, SPTBN2, SREBF1, SREBF2, SRP14, SRSF11, SRSF6, SSBP4, SSNA1, ST3GAL2, STARD10, STK38, STMN2, STMN3, STUB1, STX3, STXBP2, SUCLA2, SYN1, SYNDIG1L, SYT5, SZRD1, TAC1, TAFA1, TAFA5, TALDO1, TCEAL3, TCEAL5, TCEAL6, TESC, TESK1, TET2, THAP3, THOC1, TIAL1, TIMM13, TIMM8B, TKT, TLN2, TMBIM6, TMC7, TMCC2, TMEM119, TMEM126A, TMEM143, TMEM145, TMEM164, TMEM198, TMEM200A, TMEM205, TMEM215, TMEM223, TMEM242, TMEM65, TNK2, TNRC18, TOMM6, TPGS1, TPPP3, TPT1, TRAIP, TRHDE, TSC22D4, TSHZ1, TSHZ3, TTBK1, TTC14, TUBA1A, TUBB, TUBB2B, TUBB3, TUBB4A, TUBB4B, TXN2, UBAP1L, UBB, UBC, UBQLN4, UBXN6, UCHL1, UNC5D, UQCC2, UQCR10, UQCR11, UQCRQ, USE1, USP54, VAMP1, VAT1L, VGF, VIM, VPS18, VPS51, VPS72, VSNL1, VTN, VWA1, WDR54, WRAP73, WSB1, WWC1, YBX1, YIF1B, YPEL4, YPEL5, ZBTB17, ZCCHC14, ZFP14, ZMIZ2, ZMYM1, ZMYM6, ZNF106, ZNF34, ZNF428, ZNF445, ZNF76, ZNHIT1, ZNRD2, ZSCAN26
Column: Table_1.xlsx-J_DEGs_human_Orthologs-Human_orthologs_for_differentially_expressed_genes
Caption: Analysis of the RNA-seq data from the striatum of Camk2a-cKO mice (**Supplementary Table 1A**)  Click here for additional data file

Genes (54): ACTN4, ADCY5, ADORA2A, AHDC1, ANK2, AP2S1, APBB1, ATP1A3, C12orf57, CADPS2, CAMK2B, CD38, CELF4, CHMP1A, CX3CR1, DIPK2A, DLGAP3, DMWD, DNER, DPP10, DPYSL2, DRD2, EFR3A, ETFB, GABRA3, GABRB2, GDA, GPX1, GRIN2A, HRAS, INTS1, LRP1, MAPK3, MBD3, MCM6, MET, NR2F1, NRXN1, NTRK1, PHF2, PPP1R1B, PPP1R9B, PRPF39, SBF1, SCN1A, SF3B1, SLC25A27, SLC38A10, SNAP25, SOD1, SRSF11, SYN1, TET2, TSHZ3
Column: Table_1.xlsx-K_overlapping_genes_with_SFARI-Human_orthologs_of_DEGs_that_are_associated_with_autism_spectrum_disorder_in_the_SFARI_database
Caption: Analysis of the RNA-seq data from the striatum of Camk2a-cKO mice (**Supplementary Table 1A**)  Click here for additional data file

Genes (222): ABCA2, ABCB9, ABHD17A, ABHD8, ADISSP, ADORA2A, ADPRH, ADRA2A, AGAP3, AHDC1, ALAS2, AP2S1, AP5S1, APOE, ARHGAP33, ARLN, ARPC1B, ARPP21, ASPHD2, ATOX1, ATP5F1E, ATP6V0B, ATP6V1G1, AVPI1, B9D2, BAD, BAG6, BAIAP2, BCKDHA, BOLA2, BTBD17, C12orf57, C1QC, C1QTNF4, C2orf81, CAMK2G, CCDC124, CDC37, CDH19, CDH6, CELF4, CHPF, CKB, CLEC18A, CLPP, COX17, COX4I1, COX6A1, COX8A, CROCC, CRYM, CSNK1G2, CST3, CWC22, DCTN1, DCTN3, DDAH2, DDR1, DDT, DLGAP3, DOHH, DOK4, DPM3, DRD2, EDF1, EEF2, EGLN2, EIF4H, ELOB, ENHO, FAHD2A, FAM227B, FASN, FAU, FBL, FCGR2B, FKBP8, FOS, FSCN1, GAA, GALNT18, GIT1, GPR37L1, GPR52, GPX4, GRHPR, GRIN2A, HDAC5, HDDC3, ID3, IGSF8, INF2, INTS1, ISLR2, JOSD2, JPH3, JUNB, KCNJ4, KRTCAP2, LAMB2, LCN2, LPL, LRFN4, LRP1, LRRC4B, LRRN2, LRRTM1, MAG, MAP1S, MAP2K2, MAP3K10, MBP, MCM6, MET, METRN, MID1IP1, MRPL20, MRPL53, MRPL54, NCOR2, NDUFA13, NDUFA2, NDUFA7, NDUFA8, NDUFB10, NDUFB11, NDUFB6, NDUFB7, NDUFB8, NDUFC2, NDUFS7, NDUFV1, NISCH, NME2, NME3, NOS1AP, PALM, PCDHGC3, PCSK1N, PDLIM2, PENK, PEX6, PFDN5, PHF2, PIN1, PITPNM1, PITPNM2, PKIG, PLEC, PLK5, POLR2E, PPIB, PPP1R16A, PPP1R1B, PRDX5, PRR7, PRRC2A, PTPRK, QRFPR, RAB5C, RCC2, REX1BD, RGS14, RNASEK, ROMO1, RPL13A, RPL8, RPLP0, RPLP1, RPLP2, RPRML, RPS21, RPS26, RPS5, RXRG, SCAF1, SELENOH, SELENOM, SERPINA9, SF3B5, SGTA, SH3GL2, SLC12A9, SLC4A3, SLC6A7, SMIM12, SNRK, SNRPB, SOD1, SPHK2, SPNS1, SPTBN2, SREBF1, SSBP4, STMN3, SYNDIG1L, SZRD1, TAC1, TALDO1, TCEAL5, TIMM13, TKT, TMEM119, TMEM143, TNK2, TNRC18, TOMM6, TPGS1, TPPP3, TSC22D4, TSHZ3, TUBB3, TUBB4A, UCHL1, UQCC2, UQCR11, UQCRQ, VAT1L, VGF, ZBTB17, ZMIZ2, ZNHIT1
Column: Table_3.xlsx-C_Human_Orthologues-query
Caption: of Camk2a-cKO mice. This analysis identified 235 genes regulated in these two brain regions (**Supplementary Table 3A**)  Click here for additional data file

Genes (15): ADORA2A, AHDC1, AP2S1, CELF4, DLGAP3, DRD2, GRIN2A, INTS1, LRP1, MCM6, MET, PHF2, PPP1R1B, SOD1, TSHZ3
Column: Table_3.xlsx-D_SFARI_genes-geneID
Caption: of Camk2a-cKO mice. This analysis identified 235 genes regulated in these two brain regions (**Supplementary Table 3A**)  Click here for additional data file

Paper: PMC8328143
